Paper: PMC7721185
Source: Rummagene, which extracts columns of genes from supplementary tables. Genes are given as human symbols even where the study used another organism, and not in the table's order.

Column: pgen.1009163.s005.xlsx-Sheet1-Ensemble_VEP
Caption: Full annotation results for IL18 level using FINEMAP, Ensemble VEP, HaploReg, Enhancer and Sherlock.(XLSX)  Click here for additional data file
Genes (10): BCO2, DNASE2, GCDH, HBS1L, IL18, POU2AF1, POU2AF2, SDHD, SIK2, SYCE2

Column: pgen.1009163.s005.xlsx-Sheet3-Unnamed_1
Caption: Full annotation results for IL18 level using FINEMAP, Ensemble VEP, HaploReg, Enhancer and Sherlock.(XLSX)  Click here for additional data file
Genes (34): BTG4, CALR, DNASE2, FBXW9, GCDH, HOATZ, KLF1, LAYN, LYL1, MAN2B1, MAST1, MRI1, PPP2R1B, RTBDN, SIK2, TRIR, TRMT1, WDR83OS, YJU2B, ZNF136, ZNF44, ZNF442, ZNF490, ZNF563, ZNF564, ZNF625, ZNF700, ZNF709, ZNF763, ZNF791, ZNF799, ZNF844, ZNF878, ZSWIM4

Column: pgen.1009163.s005.xlsx-Sheet5-Unnamed_6
Caption: Full annotation results for IL18 level using FINEMAP, Ensemble VEP, HaploReg, Enhancer and Sherlock.(XLSX)  Click here for additional data file
Genes (16): ALDH8A1, BCO2, DLAT, DRD2, HBE1, HBG2, HBS1L, HOATZ, IL18, LAYN, POU2AF2, POU2AF3, PTS, SDHD, TEX12, TTC12

Column: pgen.1009163.s006.xlsx-Sheet1-Ensemble_VEP
Caption: Full annotation results for MCP1 level using FINEMAP, Ensemble VEP, HaploReg, Enhancer and Sherlock.(XLSX)  Click here for additional data file
Genes (5): ACKR1, ACKR2, CADM3, CCR3, CDH23

Column: pgen.1009163.s006.xlsx-Sheet3-Unnamed_1
Caption: Full annotation results for MCP1 level using FINEMAP, Ensemble VEP, HaploReg, Enhancer and Sherlock.(XLSX)  Click here for additional data file
Genes (12): C10orf105, CCR1, CCR2, CCR5, CCRL2, CDH23, CRIPTO, DNAJB12, FYCO1, LRRC2, PSAP, VSIR

Column: pgen.1009163.s006.xlsx-Sheet5-Unnamed_6
Caption: Full annotation results for MCP1 level using FINEMAP, Ensemble VEP, HaploReg, Enhancer and Sherlock.(XLSX)  Click here for additional data file
Genes (19): ACKR1, ACKR2, AIM2, CCR1, CCR2, CCR3, CCR5, CRIPTO, CXCR6, CYP8B1, DCAF8, FCER1A, FYCO1, HIGD1A, IGSF8, POMGNT2, PTH1R, VSIR, XCR1

Column: pgen.1009163.s007.xlsx-Sheet3-Unnamed_1
Caption: Full annotation results for S100B level using FINEMAP, Ensemble VEP, HaploReg, Enhancer and Sherlock.(XLSX)  Click here for additional data file
Genes (5): DIP2A, MCM3AP, PRMT2, S100B, SPATC1L

Column: pgen.1009163.s007.xlsx-Sheet5-Unnamed_6
Caption: Full annotation results for S100B level using FINEMAP, Ensemble VEP, HaploReg, Enhancer and Sherlock.(XLSX)  Click here for additional data file
Genes (11): C21orf58, COL6A2, DIP2A, FTCD, LSS, MCM3AP, PCNT, PRMT2, S100B, SPATC1L, YBEY

Column: pgen.1009163.s008.xlsx-Sheet1-Ensemble_VEP
Caption: Full annotation results for TARC level using FINEMAP, Ensemble VEP, HaploReg, Enhancer and Sherlock.(XLSX)  Click here for additional data file
Genes (6): ACKR2, CCL17, COQ9, GRK5, PLCL2, VIPR1

Column: pgen.1009163.s008.xlsx-Sheet5-Unnamed_6
Caption: Full annotation results for TARC level using FINEMAP, Ensemble VEP, HaploReg, Enhancer and Sherlock.(XLSX)  Click here for additional data file
Genes (22): ACKR2, CCDC13, CCL17, CFAP20, CIAPIN1, COQ9, CSNK2A2, CX3CL1, CYP8B1, DOK4, GINS3, HERPUD1, HHATL, HIGD1A, NLRC5, PLCL2, POLR2C, RSPRY1, SFXN4, SNRK, ZBTB47, ZNF662

Column: pgen.1009163.s003.xlsx-Sheet5-Unnamed_6
Caption: Suite[29] database of human enhancers and their associated genes (Materials and Methods)(Table 2 and **S2**)  Full annotation results for CRP level using FINEMAP, Ensemble VEP, HaploReg, Enhancer and Sherlock.(XLSX)  Click here for additional data file
Genes (7): AIM2, CASQ1, COPA, NCSTN, SLAMF6, SLAMF9, VANGL2

Column: pgen.1009163.s009.xlsx-Sheet5-Unnamed_6
Caption: Suite[29] database of human enhancers and their associated genes (Materials and Methods)(Table 2 and S2–**S8**)  Full annotation results for VEGFA level using FINEMAP, Ensemble VEP, HaploReg, Enhancer and Sherlock.(XLSX)  Click here for additional data file
Genes (8): CUL9, KCNV2, KLHDC3, PUM3, RFX3, SMARCA2, VLDLR, ZNF318
